Source: Rummagene, which extracts columns of genes from supplementary tables. Genes are given as human symbols even where the study used another organism, and not in the table's order.

Genes (14): ACTB, ATF4, BAD, BAK1, CD274, CD80, CD86, CMIP, EIF2AK3, IL10, STAT3, TERT, TGFB1, TIMD4
Column: 12964_2024_1650_MOESM2_ESM.docx-0-Molecules

Paper: PMC11112790
